Paper: PMC5136311
Gene lists read by software from the paper's tables and supplementary files (Rummagene). Names were converted to human gene symbols, whatever the organism studied; row order is not kept.

Column: v1.xml-Table_1-Gene
Genes (24): AGRN, APLP2, CD44, CD47, CD74, CSPG4, GPC1, GPC2, GPC4, GPC6, HSPG2, ITGB1, LAMA4, NRP1, NRP2, SDC1, SDC2, SDC3, SDC4, SGCD, SPOCK1, SRGN, SRPX, SRPX2
